Gene lists read by software from the paper's tables and supplementary files (Rummagene). Names were converted to human gene symbols, whatever the organism studied; row order is not kept.

Genes (507): RPL19, LRCH4, POMC, MAP7D1, ZNF385A, LRRC8E, EFNB1, GLUL, IDH3A, NXT1, RPS3, PRDX6, OVOL2, DHRS7, PLP2, PER1, ATXN7L3B, EDN1, TRIB1, ADAMTSL4, RPL18, PAPLN, TSKS, BCAM, IGLL1, NAB2, BCL10, CRABP2, YWHAG, BAG3, LYPD5, EGLN3, POLD2, RAP2B, GPANK1, DUSP3, GRK5, TCEA3, CAMK1, CYB561D1, TJP3, CDC34, DYRK3, COQ2, RPL36A, PRDM1, RPL4, GTPBP4, CTSK, CLDN4, SLC5A10, FH, PTGS1, PRICKLE3, PPP1R18, MYC, RUNX3, MKNK2, ACTN4, PHLDB3, ATF3, SNRPD1, RPS11, LARP7, PLXNA3, NOLC1, MID1IP1, EGR1, IGFLR1, KCNK5, PJA2, NHERF2, PFDN5, SLC25A5, CCNL1, PRPF38B, DHRS11, LGALS9, PPM1L, PEDS1, INO80C, GGT5, SH3BP1, CCNI, AOX1, CLDN7, DUSP6, UQCC6, BAMBI, GSTM3, MAP3K8, MRPL11, PLIN3, NUDC, PGAP6, TRIP10, AHCY, EGFR, RPL23, WDR83, GIPC1, SQSTM1, LUC7L3, TENT5B, SRSF6, PCGF3, PCK2, GRIN1, TXNDC11, TMEM161A, HSD11B2, CXCL14, TGM5, DUOXA1, BRMS1, CSAD, SLC20A1, CD74, ZC3H12A, PHF13, TUBB6, EEIG1, ARL4A, KLF10, NQO1, TGM1, BTG2, IER3, SLC25A37, SNX5, OXA1L, PNPLA2, TTLL10, SACK1H, RPL24, RPL12, PARVA, UBXN4, SPTAN1, DTX2, KBTBD4, IL22RA1, LAPTM5, GFRA2, TMPRSS13, SAFB2, RPL21, TXNDC5, PRELP, DDX17, RTL8C, RPS17, ZYX, AREG, HK1, SSH3, MIDN, KIFC3, RMDN3, ERCC1, ZNF217, APEX1, BYSL, MT1E, EIF5, FAM43A, UBE2H, TGM2, EEF1G, SPSB1, GATM, CD9, ERF, PITPNA, SIRAL2, SOCS3, RPUSD4, CIST1, RPL27A, FAM174B, TRABD, CXCL16, POSTN, MRPS31, DVL1, RPL13, DUOXA2, SHMT1, CBX4, EHD1, ICAM1, RPL32, GPR39, OVOL1, SUCLG2, JCHAIN, ACTB, CCDC106, EPHA2, RHOB, EEF2, PLA2G3, HOXC5, TPT1, SQLE, HSPB8, NHP2, IGFBP4, JUNB, STAT3, YIPF3, ITGB4, NOP53, EIF3H, EXOC3L2, VHL, C2CD2L, PMVK, PCF11, LASP1, CDS1, SPG7, ERRFI1, COX4I1, PHF12, ZNF185, CHKA, MUC1, SERPINE2, SEL1L3, TAGLN2, TAF7, LPAR2, CLSTN1, NFKBIZ, RPLP0, SFRP1, SRSF2, RPS4X, LRAT, RPS4Y1, GRHL3, RPLP1, BPNT2, SAP30, HMGB1, CCT5, PIP, APOD, MAP1LC3B, CTSL, UBXN1, AKIRIN2, RPL6, ZNF581, RPS27A, SLC30A1, WLS, FOS, CTSA, CLDN5, EIF3D, RIGI, ELOVL1, IL1A, ATP6V1C2, TOB2, RPS7, TICAM1, RPL3, JMJD6, MMP2, GPS2, CRBN, TSPAN4, CTXN1, RNF41, SORT1, BCL6, HSPA8, TMEM88, VAPA, FABP4, TOB1, RPL37A, H1-0, RAB11B, GRN, VASN, KLF4, CDK2, DHRS12, ETS2, RPL31, MAOB, IGFBP6, RPSA, TRD, RPS25, TMA16, DUSP1, SGK1, PPRC1, RPS10, RND3, MAPK8IP1, SERTAD3, CLTA, MAT2A, SCNN1A, GNB1, NHERF1, SCPEP1, PRXL2A, MPDU1, RPL5, SACK1G, TRIM35, MRPL2, FOSL1, GADD45A, RPL7, BCL3, EFHD2, LRP10, DEDD2, NOTCH3, RPL27, MAOA, CCL21, CDKN2B, C3, HEXA, ST6GALNAC2, ULBP3, PPIF, SULT2B1, B4GALT4, STK17B, MCL1, CD99, GSTM1, RPL17, SLC25A12, CS, F2RL1, MESD, TRAF4, SCRN1, RPS2, HADH, RPL23A, ODC1, PDK3, NDFIP1, EIF4G2, SLCO4A1, CHMP7, NAB1, PDE7A, CD3G, STEAP3, TNFRSF12A, PTGER4, MFAP4, NOC2L, VMP1, BARX2, FOSB, ZNF598, MRPL10, BAAT, ZFP36, IER2, LMNA, GAREM1, TTR, TMEM43, GSTM4, CMBL, CDO1, P2RY2, NIP7, CUEDC1, RGS1, RPL8, HNRNPD, ID1, CSRNP1, HP1BP3, SFN, HNRNPDL, CTTNBP2, TRPV3, CCL5, ADORA2B, HSPA1A, CD68, ASCC2, PDXP, RNF121, RPS12, TGM3, EIF3E, AVPI1, COQ7, RPS6, RNF181, BMP2, RASL11A, KANSL2, RPS8, RCAN1, CD3D, GSTA1, LYPD2, NR4A1, CHI3L2, DUSP7, ZFP36L1, DUOX2, TPM4, ACO1, TENT5C, NOCT, BHLHE40, CAMSAP3, BCO2, PLEKHG6, KRT35, HBEGF, LETM1, PLAUR, PPP1R15A, ARRDC3, LGALS3, ZNF276, TTC38, CHMP2B, CYP1A1, WNT5A, ECHDC2, SNRNP48, PRLR, JUN, MYADM, HMG20B, SLC35G2, SPPL2B, SOAT1, THBS4, SARAF, ACAP3, OSGIN1, SEMA3F, ETF1, PIM3, PIM1, MRM2, IVD, LRRC3B, NDUFS2, PHLDA1, SUSD2, ANP32A, AK2, COLEC12, SERPINF2, MTA2, SFT2D2, ID2, CRYBG2, PABPN1, CKB, BNIPL, ATP5MC2, CHP2, KRCC1, IGFBP3, CLU, FRRS1, C11orf24, UFC1, PTP4A2, AQP6, CDKN1A, RARA, MAFG, TFDP2, SLC25A25, SLC25A29, DCTN2, EEF1A1, UNC45A, RASGEF1B, PLEKHG5, ECM1, OS9, ZSWIM4, UPK3B, PCBP2, DDX46, SLC31A1, DST, UBA3, AMFR, IGFBP2
Column: 41598_2018_37397_MOESM6_ESM.xlsx-DESEQ_D0VSD14-gene_short_name
Caption: biases in both static and dynamic methods by pipeline 2, using pooled data (Dataset **S5**)  Dataset S3-(3)

Genes (991): EIF4EBP3, RHEB, EPHA1, RPL3, ETS2, PCLAF, HSPA8, PPIF, EHF, KRT17, NUDCD2, KCMF1, EFNB1, MAGIX, TGFBI, CYYR1, IL17RA, KIF11, CDKN2B, CHID1, PRKCSH, ARHGAP23, DAPL1, SYNE2, CTBP2, H2BC21, PPID, RFK, EIF3A, MFGE8, C9orf40, CCNF, TUBA1B, TLR5, IL36A, MTF1, UGT1A1, AKIRIN1, ETHE1, NABP2, PLPP3, PAFAH1B1, KMT5A, OSBPL5, PUS1, MEF2D, DEDD2, PTTG1, TXNDC11, OVOL2, NDEL1, VSIG10, MAFF, PITPNA, ATP5MK, MYD88, LY6D, BCL10, CCNA2, JMJD6, S100A4, HMGCL, DDX6, RAPGEFL1, DBI, BICD2, ARL6IP1, ATXN2L, JPT1, ATIC, FLT1, PICALM, H2AX, CA12, EYA3, SFRP1, CIRBP, SRP14, CDK1, INPP5A, CYP1A1, MPRIP, PPP1CB, ATP1B3, KTN1, NUMA1, STT3B, CKAP2, WDR47, H1-3, NFE2L2, WHAMM, RYBP, ETF1, EXOSC9, LRRC28, DDI2, FDPS, LYPD3, GNS, NABP1, HOXC6, NDUFV1, RALB, EGR2, ZNF410, MID1IP1, CDC42, EIF1B, CDK12, ACER2, SERBP1, B3GALT4, SRSF11, XIAP, DERL2, TMED5, DUSP6, SLC25A33, PGF, CENPF, PDIA4, MBNL1, EPM2AIP1, RPS11, AMFR, TENT5C, MRPL2, GCLM, SPTSSB, ARRDC4, TIPE1, CSAD, SLC25A3, OAF, SAE1, RPL37, FAM174A, SEMA4B, KRT35, REEP4, C1orf35, ARAF, EIF4A2, SPTBN1, CDKN2A, SENP2, CSKMT, TARDBP, CDC73, EVI5L, SLC39A13, ASCC2, ATP5MC2, DNAJC3, CUL7, TIMM10B, RARA, COL6A2, RPL9, SLC9A3, SNRPD1, CYP51A1, EP400, LTB4R2, BCCIP, BACE2, ALYREF, ASB2, LAPTM4B, RPL11, RPL23, TRIP12, CPEB2, RPS14, SLC26A2, DLGAP1, PLAUR, MPC1, TMEM45B, RBKS, AURKA, GJB6, SFN, STX17, HNRNPA0, IER2, KPNA2, SEL1L, LDHB, STX4, RAB7A, ISYNA1, TNIP1, AFDN, B3GNT6, CSRNP1, GSTM2, RPL13A, WFS1, CALR, REX1BD, MX1, OTUD6B, CDK17, FOSL1, HNRNPF, SPC24, STK38L, BORA, WASL, CD9, AHCYL2, ZFP36, OSTC, IRF3, PSPH, NUSAP1, RETREG3, NASP, SIRAL2, EEF1B2, PTGR3, STT3A, OSER1, TMEM94, CFDP1, RPL14, PNRC1, DESI1, ANLN, HSP90B1, MCL1, TJP3, B4GALT5, AAMP, SURF1, HNRNPK, CST6, PLEKHG3, TMPRSS13, PSMB10, RPS27, SEMA3B, SEMA4C, NDUFC1, IGFBP3, PNPLA2, EFTUD2, ARHGAP1, AIFM2, RPS29, ARF4, MAP4, G6PD, CLDND1, CUTA, TMSB4X, SMPDL3A, MTCH1, RPS15A, BAIAP2, ATP5PF, LGALSL, APMAP, AKTIP, GLUL, ESPL1, RAB10, CD81, TERF2, RUFY1, DSP, RAB21, ENDOU, OAZ2, SKA3, TMEM33, CSNK2A1, DDB1, ARPC2, MCRIP2, KHSRP, BSPRY, TMEM79, RPS16, IQGAP1, PHGDH, TAF10, IER3, UQCC2, CAPN7, GPBP1, CDC34, RPL28, TMPRSS11D, PAPSS2, THEM6, NDUFA9, KIFC1, IRF6, SLC25A25, MUC1, TPT1, EIF1AX, CLDN4, TRA2A, HNRNPA1, BUD31, LGALS9, RPL34, CAPRIN1, DLGAP5, CTDSP2, CNTROB, KRT14, VLDLR, ZFP36L1, ENSA, CCN1, SRSF5, RTL8C, UBL3, IFITM5, TMED9, FKBP2, KIF22, EIF4EBP2, ECT2, MAPK1, NAA20, SERPINB2, JAG2, EIF3M, THRAP3, ESRRA, RAB1A, EPHA2, TTC9, F2RL1, NUPR2, TMEM106B, TMEM165, PRRC2C, BRI3, ATF3, ETFDH, TXNDC17, CRYAB, PLAC8, GLRX2, PSMD9, RND3, CYP2B6, ASS1, TACC3, CDKN3, EIF2A, SRF, HCST, MRPL27, SELENOK, ATP5ME, TST, TMEM164, GAPVD1, STX16, MYH9, TEAD1, UBE2C, MT-CO1, DLG2, KLF6, APOD, MXD3, TIAL1, FCGRT, HNRNPAB, GUK1, PRSS53, APPBP2, KREMEN1, PAQR6, MYADM, TK1, RPL36A, RPS28, RAB18, TSKU, GNG5, BET1, PSMB1, GLUD1, PRELID3B, JUN, PLD3, TRAM1, TPM4, TAF15, SCNM1, S100A2, GRIP2, CYB5R3, PLOD1, PTDSS1, AGPAT2, SNX33, IRF2, CNIH1, COL16A1, PPP1CC, SPRR3, TLE5, AP2A2, TOB2, ATP6V1H, MAGI1, ZNF575, MTPN, SLC25A11, ACTA2, STK17B, ZBTB7B, TMEM41B, SRSF2, CUL4A, ZNF750, CDK5RAP2, CDCA8, HSPB1, SERINC1, SQOR, PAX9, PRC1, RPL30, CCNB1, GCNT3, ANTKMT, SEC24A, MND1, N4BP1, TACC2, HS3ST6, WSB1, PPP1R14D, ECM1, COX7B, KDR, ARHGEF16, IK, NME4, SDHC, SPTAN1, POF1B, YIF1B, PBK, SELENOT, TICAM1, MAFG, AK1, BAG6, NECAP1, LGALS1, BUB3, MESD, ADORA2B, SEC14L1, ATP5MF, H1-10, RPS23, CTSC, RNF11, EMC2, ZNF385A, ARPC4, RAB14, SKA2, LMNB2, EMC4, RNASEH2C, IGF2, ARID4B, DES, H2AZ1, NAXD, TIMM8B, HINT1, RBM4, NCAPH, MYL6B, INO80B, ACTB, U2SURP, MT1E, KRT5, B3GNT7, GSTM1, PTBP1, IFITM2, SRP54, FOSB, NEK2, ARL5B, SLC6A4, CYP1B1, DLST, HYAL2, TRIM65, POLR2D, ITSN2, ARFIP2, KCNK5, SLC20A1, KHDC4, ARFRP1, GREM1, AKIRIN2, RAN, ATP6V1B1, EGR3, NRDC, WIPF2, MICALL1, THOP1, GTF2A2, LYPD6, STUB1, SPTSSA, TSPO, JUNB, AKAP1, ANXA2, LIPN, NQO2, BCKDHA, BNIP3L, PPP1R37, DEDD, KBTBD2, DAZAP1, NAPA, SRRM2, YBX1, DCTN3, BLCAP, STK25, ATP5PD, NDUFA3, FBXO11, ERMP1, MAL2, RPS10, ITPA, RHOD, SLC25A34, CAV1, C1GALT1, PAIP1, TMEM14C, TMT1A, PEBP1, ADAM15, PFDN5, UFSP2, ICAM2, NAA38, FABP5, ARMC7, ARHGEF1, PHLDA1, TPM2, DNAJC30, PSAT1, ERGIC3, NUDT21, KIF20A, TCF25, SERPINB5, PPP4R2, PSIP1, LRRC1, SIRT6, NDFIP1, IMP3, RPS19, KIAA0232, HSPB8, SIAH2, SACK1D, RPL26, DECR1, CCT6A, CENPM, PXMP2, RPL39, MISP, KLF5, AREG, PSMG1, HMGB1, SERTAD1, GSK3B, PSMD11, BIRC5, MYC, AK2, COX20, COX7A2, TROAP, PIM3, AKR1C4, NOL10, MGST1, ZRANB2, FRRS1, RPS3A, CBFB, MEGF9, WBP1L, CCT8, CRKL, NDUFB3, TIPARP, KRT19, TBC1D15, ATP6AP2, PLEKHN1, LDB1, PSEN1, PKM, MRPL13, DDX5, RPL36, EIF1, CLTB, MYL9, PKIA, BCL2L12, STMN1, CASTOR1, SERTAD3, FOSL2, TP63, CAMK2D, AKAP8L, HSPA9, ACADS, PDIA6, ITPRID2, BEST2, AGBL5, CALML5, IGFBP6, OCIAD1, THYN1, ALDH6A1, SS18, PDHA1, HNRNPH1, MT-ND5, RSRC2, CCDC47, NR4A1, RANBP6, EGR1, HNRNPR, TNC, MBNL2, KLF10, MINDY1, ELF5, ERBB3, DUSP7, TMEM185A, PPP1R15A, YY1, MAFB, NENF, CENPT, PMF1, CWH43, CDC45, MRPS21, LYPD2, FNBP1, EMC6, RAD21, THAP11, TGM5, MTHFD1, PPP1R15B, IFRD1, ARG1, TMEM109, RPS12, FMO5, MTCH2, HSP90AA1, RPA3, PCF11, MGST2, CSNK1A1, NUFIP2, HJURP, PDK4, SULT1B1, POLE4, MKRN1, YWHAH, YPEL3, EIF4B, RNASEH2A, KIF2C, DGCR2, LDHA, TXLNG, TMEM222, CKAP2L, RAB5A, SLCO4A1, TENT4B, NCMAP, ATL3, LPCAT3, DYNC1I2, FXYD3, SNRPA, EEF1D, COX7C, LAPTM5, COX5A, TRPV4, APEH, RPS27A, ATXN7, DNAJB6, ZYX, S100A12, RNF5, PUM2, ZNF32, FNDC10, MALL, ALAS1, IGIP, BST1, PIN4, PKP1, MAOA, HMGN5, ITM2B, PPDPF, TXNL1, PDCD10, RPS13, ANP32B, MYL6, SLC75A1, RPS18, WAC, ABHD8, PIM1, DARS1, MKNK2, CD164, SORD, CEACAM19, SVBP, RCAN1, ZNF185, BICDL2, PLIN2, ITPRIP, RHBDL1, ISOC2, NEDD8, FLNA, BAP1, CYCS, ANKH, NCK1, UBALD2, SLC30A1, ACAP3, HINT3, ITGA6, RIT1, AEN, ZDHHC7, ZC3HAV1, EEF1AKMT1, HBEGF, BAG5, TRIB1, PPARD, SAPCD2, ANKRD24, HYI, TBL1XR1, SETD5, NT5E, A2ML1, BRD2, DDX39B, MYO5A, TXNIP, SELENOS, MRPL23, PRDM1, ADCK2, UBA52, NCAPD2, SCP2, DNAJA1, MFAP4, BRMS1, INSIG1, RRM1, RNF170, BMP2, RAP2B, PRDX5, OSGIN1, CASKIN2, ATP5MC3, CDC20, TOP2A, LPO, RACGAP1, SLC9A2, NACA, PRDX2, ORC4, KRT6B, LAMP1, MKI67, ID2, ATP6V1D, BMP1, S100A5, BCL3, EMC3, ARID4A, FKBP4, AGGF1, IGFBP2, HRAS, CRCT1, FGFBP1, PIK3R2, ARL5A, PEX6, SUPT6H, EHD1, STX10, SNAI2, TMEM229B, LSM4, GSTM4, CTNNBIP1, PSME2, GAPDH, SCD, RHOC, CDC25B, ZC3H11A, RGS1, USP12, POLR1F, CKS2, COA3, CAT, PHB1, TRIM28, PHF13, ABHD4, ARF6, PERP, GIPC1, PNP, CHP2, RHNO1, ATP6V1C2, MTERF1, ACTG1, JUP, MIPEP, GNB1, LSM2, H1-0, REXO2, MAP3K8, SAT1, HSBP1, SPECC1, TUBB2B, FECH, ERP44, HERPUD1, ID1, KRT15, ODC1, SRRT, RHOB, HPCAL1, IL1R2, COQ10B, ECHDC3, PYGL, SLC10A6, SDF2, TUFT1, RPE, DNPH1, AZGP1, PGAM1, VPS26A, LRRC3B, RNASEK, BHLHE40, PRR13, H1-2, MIDN, BTG2, RPL38, LXN, EZH2, EMP2, GSR, CMBL, KLF4, PGM2, CDC42BPG, OCLN, CYP26A1, RPL35, LMNA, TOB1, RBM8A, FAM135A, AP3D1, BUB1B, ACADSB, HMGB2, MPZL2, FAH, NET1, DUSP1, CHP1, SLC35E1, TIPRL, ANKRD22, KLF3, MFSD2A, CANX, NDUFB9, HSPA1A, OVOL1, JCHAIN, SLC16A1, HNRNPDL, UNC119B, RPS6, CD3D, DNAJB9, ERRFI1, NONO, SEC24C, SERINC5, STAT3, MRPL50, KIF23, TOR1AIP2, KRT23, KRT78, RNF208, SLC31A1, FXYD6, NDUFB1, RPL10A, LRRFIP1, PLK1, CUEDC1, HTRA1, EPCAM, TIMP1, GPR39, CLDN1, H2AZ2, SLC67A1, KRT36
Column: 41598_2018_37397_MOESM14_ESM.xlsx-EDGER_D0_VS_D1-gene_short_name
Caption: Dataset S6-(2)

Genes (384): EPAS1, DDAH2, SULT1A1, ESRRA, BSG, CD9, CRNN, TPM4, PBXIP1, RGS1, CARNS1, AHCY, MLF2, FLOT1, STAP2, MMP2, IGFBP3, CXCL6, PPDPF, TSKU, ANXA2, JUN, SLC20A1, CD109, SLC25A25, LDHB, MACROD1, MYC, SLC25A1, TTC38, CCN1, MAOA, DPP9, ESRP1, OOEP, UBP1, IL19, KLF4, SDHB, PCMT1, KRT78, SPARC, HSP90B1, GUK1, EGR2, CLDN4, IGFBP6, STAT3, ATP5F1A, TXNL4A, NUDT21, TIMM8B, ETS2, CAMK1, PDLIM7, RAPGEFL1, ZYX, TSPO, SLC1A1, APEH, CHP1, LCAT, DUSP1, CDCA7, BTBD6, OSGIN1, STXBP5, THAP4, GRN, COL1A1, SPHK2, APOBEC3A, EGR1, A2ML1, CTSK, PSAT1, PPFIBP1, ASCC2, MISP, RALB, ELF5, RCAN1, CRYL1, ZFP36L1, RBBP7, DUSP7, EEF1A1, DARS1, TUBB6, SPRR3, TOM1L2, ADORA2B, TCAF2, PEX14, GYG2, PDHX, PRICKLE3, CDKN1A, TAGLN2, DSC2, OAF, ZC3H14, NCOA4, MAP3K4, PNRC1, PLXNB2, CXCL8, SLC67A1, NUCLEOLIN, ACTG1, APOD, DCAF16, PTPRCAP, CSKMT, ETHE1, RARA, COL3A1, CBR3, NAXE, ECM1, MEDAG, SIAH2, FGFBP1, ATF3, CHI3L2, RPL24, EVL, RAP2B, MT-ND5, BHLHE40, SERPINB6, JUNB, CRYAB, FABP5, MYO19, DLG2, GGH, ZWILCH, MALL, TNPO2, CNOT12, MCM5, AOX1, ATP6V0D1, KCNK5, LYPD3, TUBA4A, SLC25A33, ARHGDIG, BTG2, TSTD1, PER1, QTRT1, EIF1, KRT36, TXNIP, TLE5, OVOL1, G6PD, ENTPD4, COL1A2, ATP6V1B1, ARHGEF1, P4HB, SERTAD1, UGT1A1, CKB, ACTB, FPGS, NUMB, TMEM165, SFN, HNRNPK, A2M, AGPAT2, PAICS, PSMB10, MYD88, RHOC, FOSB, MPC1, MCM7, WNT5A, GGCT, EEF1B2, EXOSC7, MT-CO1, MXRA8, PKM, TIAL1, AK1, BLVRB, TP63, SOCS3, LETM1, AREG, COXFA4L2, FBLN1, CYP1A1, FBP2, PLTP, MAST4, MYL6B, PRR13, MCM4, DENND10, IRF2, NR4A1, PRSS27, CMTR1, SDS, IGLL1, HBEGF, PIM3, AP2M1, IGFBP2, ID1, FYRD1, TPT1, ARG1, CHMP2A, PDIA4, MBD2, LYPD2, KLF10, KRT6B, CLIC1, UQCR10, MFAP4, STAT2, CCL2, GRIP2, ERO1A, RHOB, PARVA, PPP1R15A, TGM2, IQGAP1, EFNB1, TOB2, CCL8, MCL1, JCHAIN, ATP6V1F, EIF1B, DUSP6, LY6D, HSPB8, ACP3, MRPL2, ADAMTSL4, SPINK5, MKNK2, MRPL14, YWHAE, PHGDH, BARX1, PPP2R5C, PPARG, DECR1, ERRFI1, RPLP1, TRAF2, EIF3J, LMNA, AHCYL2, ARLN, ETFB, WARS1, ATP1B1, SAE1, KRT5, SELENOW, CCL5, UBA7, NDUFB3, CLDN7, GJB6, UQCC4, UBALD2, MRPL45, IRF6, PLEKHO1, IER3, TINAGL1, COL7A1, SERINC1, NPM1, PAPSS2, PTGS1, ARRDC3, F2RL1, POLA1, ID2, TUFM, FOSL1, VNN2, SLC5A8, PRR5L, RNF220, PPIF, NDUFB7, NDUFA3, DIABLO, CHCHD10, PLPP3, IER2, BTF3L4, MUSTN1, ATG4D, PERP, CTNNB1, COL6A2, CDKN2B, SERTAD3, ZFP36, CCDC80, GDPD2, FMO5, IER5, FAU, ACAA1, RND3, CXCL11, SFRP1, GNL3, MNMIP1, CLDN3, KRT15, TICAM1, FOS, SPINT2, ADAM15, MAGIX, GAPDH, STK17B, PSORS1C2, CYYR1, SERPINB2, MUC1, TTLL10, TMEM79, UFC1, CLDN1, VIM, RSRC2, TOB1, TGM5, FDXR, CHD1L, CCL21, PLAUR, CYP26A1, SLCO4A1, PARP9, MT-CO3, EGR3, IDH1, EVA1B, FLYWCH2, NACA, EEF2, TSFM, SLC25A34, GK, ZNF185, CSRNP1, SH3BGRL3, ATIC, SACK1C, ANXA1, TRIM28, NDUFA1, NDUFB11, RIGI, SEMA3B, AGPS, SQOR, CLTB, GLUD1, TMEM214, FABP4, RNF213, NAA20
Column: 41598_2018_37397_MOESM14_ESM.xlsx-EDGER_D0_VS_D3-gene_short_name
Caption: Dataset S6-(2)

Genes (1881): MRPS11, ATP2A2, HSPA8, G6PD, CHST4, SERPINB13, BCKDHA, ALKBH5, H2BC21, A2ML1, UBQLN1, NRBF2, SNRPC, ABCC3, PELP1, PLA2G4D, BCL7C, RPL37A, RPS19, HSPD1, EBP, ATP5MC1, DCUN1D1, NUDT1, NUDT16L1, TXNL1, RPL14, PSMG1, FTL, MYO18A, H2AZ2, LPAR6, HADHB, UBXN1, SIRAL2, MX1, TCTA, GAPDH, UQCR11, TBCD, FLYWCH2, NUDT14, TP53INP2, REX1BD, NAA50, TUBB2B, UBP1, PIP4K2C, UBE2R2, ANKRD44, PAQR8, MICOS13, NAA20, PFDN5, EEF1D, FASTKD4, CAMK2N2, DIPK1C, GPAA1, SRRT, LAMTOR1, SOX2, BCCIP, BCL6, MRPL11, OXA1L, PRSS35, NOSIP, TGIF1, LMAN1, EBPL, ING4, HMSD, NRAS, STT3B, ANTKMT, GPBP1, ALKBH2, PDCD6IP, AFDN, RCN3, EIF4G2, KCMF1, UPP1, PYGB, OTUB1, MTF1, PPP6R2, MAFB, RIOK1, SRSF7, YWHAG, TMEM205, CINP, POP5, VAPA, RPS25, PSMG4, COPZ1, SHC1, COL1A1, AKR7A2, RMND5B, EIF3G, EIF3K, PHB2, SELENBP1, RASSF7, PTBP3, RPS15, ATG4D, KLK9, PTP4A2, SCNN1A, RPUSD3, LDHB, PRPF6, SERPINF2, NUDT8, BNIP3L, CCDC6, ASCL2, NDUFB3, MCM3, RPL30, RBPJ, TMEM229B, PTGER4, TIMM8B, FNBP1, NMNAT1, PFDN4, RANBP6, PSMD13, HDAC10, AZIN1, MT-ND2, FBRSL1, SUGP2, MYZAP, RNF121, VTA1, FLT1, SERTM1, GSK3A, ODF2, SLC20A1, CLN8, EIF1, RPL28, LMO7, EFCAB14, HDGF, TRAM1, TMEM79, KCNJ2, MYO1E, ARF6, TACC2, PHF10, SEMA4C, SLC25A1, GPR3, LAMTOR3, LIPN, SYTL2, PUF60, ABCF1, TPI1, TMEM50B, ZMYND19, UBL3, RPL21, RIPOR1, ESD, ACTA2, DNAJA1, RPS11, PPP2CB, ALDH3A2, PSMA1, CLUH, MTMR2, TMED3, TIMM17B, KLF3, MCL1, TPM4, PITRM1, ZC3H15, CLEC3B, MRPL10, POF1B, METTL22, VAMP5, EPHX1, TMEM131, POLR1F, TRIP11, PGRMC2, TMEM259, PHGDH, CD320, HIBCH, GSS, BCKDK, ROMO1, SGSM3, NECAP1, INO80B, ACTR10, EHD1, RPSA, LSM4, RPS8, MAP2K3, IL1R2, IER5, RPUSD4, STX12, ISY1, ARRDC3, PRSS27, STOML2, MCAT, ACAA1, CXCL16, AEBP2, HSD11B1L, B9D1, ZFPL1, OAZ1, GREM1, IVD, RPS16, ENDOU, RAB10, IRF2BPL, RAPGEFL1, RETREG3, MAPRE2, GALNT12, RPL12, ORMDL2, PMF1, PYCR3, ALDH16A1, SLC4A9, UBA7, CFD, MBNL1, IL36RN, RNASE4, SEC24C, STAM, ARSL, MEGF9, BEX2, SERBP1, UFSP2, MPP1, WDR83OS, ETF1, UTP3, TICAM1, TSPO, NDUFA7, POLE4, RALBP1, SACK1B, DNAJB2, BRMS1, CYP4F3, TMEM222, STX7, IBA57, ZNF74, RAB5C, NDOR1, CAV2, PSMB10, FCER1G, RPS6KB1, AGGF1, AMD1, UNC119B, RNF170, POLR1C, SUGT1, RIOK3, NUDC, CDC34, FAM91A1, YME1L1, AFTPH, MBNL2, RNASEH2A, RNF103, GATD1, PDE7A, MVD, POLR1D, KRT36, GALK1, USP53, ARCN1, RABEP2, MNMIP1, NDUFS8, NSMCE1, MYD88, THAP7, MPZL3, DNAJC8, RIT1, CUEDC2, NFIL3, GRAMD1C, LGALS4, NDRG1, SAPCD2, KARS1, SLC25A37, ELF5, CLDN1, RPL32, MINDY1, SLC25A36, SRSF10, NDUFC1, ZNHIT1, COXFA4L2, IDH3A, MYO6, CHP1, MGST3, PRSS8, PPME1, LMTK2, NKIRAS2, PSME4, CD2AP, GNL3, ARL6IP5, HEXIM2, PGLS, POLR2D, IFT22, MRPL37, ODC1, ESRP1, PAFAH1B3, DHX15, BAZ2A, ATP5MJ, CNNM4, LYPD2, ABHD17C, TMEM203, CARS2, ATP2B1, MBIP, SLC75A1, BACC1, CLCN3, CLPX, N4BP1, PAFAH1B1, SPPL3, BZW1, ZMPSTE24, MYH9, CENPV, AIP, CPEB4, CAVIN1, TCEA3, MACC1, CYP51A1, VPS26A, NDUFS7, EGLN3, VKORC1, B3GAT3, AGPS, PABPC1, ARHGEF4, FLT3LG, ATF5, BLOC1S1, UXT, AP1B1, ATP6V0E1, SDF4, FOXA1, RPL13, TKFC, ZFAND6, CDIPT, TOB1, HDDC3, ARPC1B, ORC4, MPZL2, VAMP8, CD59, DPM3, TCIRG1, PPP1CC, PSMD11, PROCR, LRP10, FAM135A, ERO1A, UTP25, QSOX1, CHID1, B4GALT4, ATL3, GET3, RPS5, MESD, BLNK, MYCBP, RAB18, PSME1, TMED9, HIGD2A, TRA2A, RPS12, AP3D1, SYNGR2, SEC61A1, RPLP0, ACTR3, ENPP3, HACL2, ETFDH, PIAS2, RPL29, DPT, PLOD1, ACTN4, FYTTD1, RASGEF1B, ZBTB7B, ASCC2, DENND6B, PPRC1, PUM1, CHCHD10, IL1R1, TMPO, PI3, DQX1, DDI2, LYPD5, BTF3, TBPL1, SLC25A42, MRPL13, HNRNPA1, LMBR1, TCF25, HSP90AA1, SMC6, MICALL1, SET, CISD2, FAM234A, SSR2, EGLN2, GMPPA, YIF1B, NAXD, ATF6, CDK5, ZNF384, RNF11, ATP5ME, MRPS24, ANAPC11, RAB21, MRPS31, PAIP1, MPRIP, H2AJ, SPTLC1, SERPINB4, ARAP2, CCL21, CLDN5, EIF2A, GMDS, SURF1, DYNLL1, PAQR6, TOB2, BAD, HADHA, SLC5A2, AURKAIP1, DAD1, MRPS2, NHERF1, SLC68A1, RPS3, DNAJB6, PLA2G4F, EMC3, LGALS3BP, RANGRF, RPL27A, ECHDC1, NDUFB6, DHRS7, SEMA4B, PSMC1, HSPA9, DLGAP1, CTDNEP1, TGDS, KIF5B, NFE2L1, C1GALT1, SMDT1, DHRS1, ACOT2, HOXC6, PPP3R1, SIVA1, ATP1A1, SSNA1, PA2G4, KIF1C, PAPSS2, THEM6, DYNLRB1, EFS, FAAP20, MIX23, LEPROT, SRRM1, OVOL1, HAX1, RHEB, ADA, NAF1, FOXE1, SLC41A3, HSD17B10, APP, GSKIP, GJB6, RPS21, GNB1L, MVB12A, NDUFA11, UBALD2, DSC2, SACK1G, SHKBP1, PDZD11, NEDD9, ANG, MYCBP2, YIPF3, BAZ1A, KLF10, SQLE, ARHGEF16, ARPP19, TSFM, UFC1, ARL2, RPL4, KDM5B, FH, GAMT, RPE, IMPA2, TMEM41B, TLR5, GFER, HTRA2, H2AZ1, PSMD5, GRHL1, STUB1, NDUFB1, C1QB, TGFBI, SPINT2, SNRK, ARSA, LAPTM5, PLXNB1, EPCAM, SERINC2, RPS18, AKR1A1, PIN1, RPS26, ARHGAP27, ZMAT5, KRT14, PPP1R7, C9orf40, NYAP2, RALA, WDR45B, RCOR1, HMOX2, PRXL2A, CDK2, PRELID3B, SLC6A4, RIGI, OLA1, TMX3, SDF2, SLC16A1, LMAN2L, RASIP1, CCT4, TXNDC17, C1orf122, ANLN, AQP5, SPON2, CUEDC1, PIK3CB, GSDMC, RPS19BP1, PIGQ, TEX264, YIPF4, ELMOD3, DERL1, CRIP1, SETD3, ZBTB11, HOOK3, CTDSP2, IK, ACAD8, PHF12, TJP2, COX15, D2HGDH, NUDCD3, ESYT3, CPNE1, SMARCC1, SIRT5, NIPA2, PTPRF, RPL23A, METTL17, NDUFA13, MRPL52, NDFIP2, FKBP1A, SLC18B1, FXYD3, AKAP1, ADO, AHCYL2, RAB5B, SPTAN1, PLA2G4E, THRAP3, MEPCE, DUSP7, NOP53, DHX9, NDUFS1, WIPF2, MAPKAPK3, SLC6A8, KIN, ATP1B1, EIF5B, SELENOO, EEF1G, HYI, FBXL5, G6PC3, EXOC7, FYRD1, CEMIP, PDLIM1, RNPEPL1, SAYSD1, NOP58, STK17A, OVOL2, DPM2, ACADS, EDEM2, PSMD6, PFKFB4, NR1H2, COQ9, MINDY3, NCOA2, IER3IP1, PNKD, OSBPL2, RNASEH2C, ARFGAP3, HDAC2, COMMD3, NAXE, RPS10, PPP1R15B, SUCO, LRRC26, PBDC1, ARFRP1, KLF4, BNIP3, ATOX1, MAL2, SERTAD3, POLR2G, SLC35A4, RHBDD1, PDE6A, KMT5A, PPP1CB, IGFBP4, QDPR, ZBTB48, RNF2, SLC5A6, NSUN5, TSEN34, ATP11B, ATP6V1C2, NUMA1, COA3, IFITM5, RAB7B, KDELR2, CLINT1, ABHD14B, TMPRSS11A, INF2, KRT19, ATP6V1C1, NDUFS2, CYP1A1, TYROBP, LAMP2, RPL31, RAP2B, RENBP, MSMO1, TIPARP, ARHGEF1, TENT4B, CD99, YWHAH, LMO1, SMG5, TIMM17A, IDH1, PDIA3, RYBP, DDX46, CALCOCO2, MRPL50, SLC3A2, NDUFA8, PKP1, MRPL28, ZDHHC12, CDC42BPG, PEDS1, RAB11FIP1, MCM7, EEF1B2, ECSIT, LUC7L3, RASA2, MIF, TREX1, HPSE, MRPL41, SCT, OCIAD1, ASS1, DPM1, PTPA, PIM1, LRPAP1, CSNK1G2, NPEPPS, TMX2, LIN54, FUBP3, RPL35A, NENF, YWHAB, BCAP29, MAU2, SPTBN1, PRKCI, DENND6A, PPARD, ELOF1, CRYL1, GAS6, IL13RA1, TMEM40, SEL1L, IFIH1, DMAP1, PLA2G3, PTPN11, SRSF2, AP3M1, CSNK2A1, DECR1, ARNT, EED, EBNA1BP2, ACO1, EIF3A, BCL2L13, MAOB, GMPPB, TMEM204, DSP, GPR39, HK1, LAMTOR4, GRK5, TRAPPC6A, ARL5A, FIS1, SRRM2, CSE1L, POLR2L, SPTLC2, ARAP1, FECH, NTAQ1, LYPD6, XAB2, EFR3A, EML2, KRT17, PARVA, SPINK5, PPP2CA, PNP, STX10, MTFR1, ERP44, SLC43A3, KDM1A, SLC25A11, COX8A, SF3B1, COX6A1, SDC1, TNP2, ERGIC3, SYNCRIP, NASP, CUL1, DBT, DTYMK, ANKRD22, COX4I1, HSF1, NT5C, TIMM10B, ISG15, FIBP, COX6B1, BHLHE40, CRTAP, NPTN, TOMM22, SLC2A4RG, RASSF5, RALY, SNRPN, BCAS1, DDX17, ALDH1A3, ANXA4, KPTN, DENND2C, COX7A1, TUFM, SDF2L1, SIRT6, TRIM47, APRT, DAG1, ISYNA1, COL3A1, ITFG1, H2AX, SNX3, PIP, CANX, USP18, HERC4, HNRNPDL, GPT, ZNF185, PNPLA1, RPL5, NCK1, SAP30BP, RND3, EIF2S2, RING1, HDAC11, VAC14, COG4, H3-3A, RABAC1, CA13, THAP3, ACOT8, ACTR1A, WARS2, IFNLR1, EIF4A2, NOLC1, CGN, IFT27, DLG1, MRPL2, AP3S1, SLC25A34, GCSH, SCYL2, TMPRSS11D, RNF208, ABCE1, JAGN1, PMPCA, MID1IP1, STXBP2, SIL1, CAST, SH3BGRL3, PSAT1, SBDS, CCL20, PAX9, CBLL1, CSNK2B, CHP2, PRR5, CD44, COX5B, LETM1, WAC, ARRDC4, BAG6, TTC38, TRMT2A, PPP1R37, RMC1, SC5D, CPM, ALKBH6, JUP, RAB14, ACVR1B, WHAMM, PPP1R16A, KCTD9, AAMDC, KCNK6, ITSN2, SUCLG1, MRPL23, SH3GLB2, IGLL1, KRT35, AKTIP, COQ7, SPC24, NUCB2, NELFE, MTX1, ZNF414, PDCD10, FAM3C, DFFA, MMD, MRPL54, ETS2, FAABTP, KDM7A, ALDH6A1, SASH1, SLC9A2, IMPDH1, GOLGA4, CHCHD5, LIMK2, CCT5, SDHA, ZNF326, GSTA1, UTP6, RGS1, SAP30, ARFGEF1, MAGT1, BRI3, INAVA, MAPRE1, TGM5, CCNYL1, TSPAN6, FKBP8, AP2A2, RPS17, TMED7, PPA1, TIMM50, TXLNG, LRRC1, RHBDL1, S100A16, CORO1A, HNRNPA0, METAP2, STAT6, CSTF2T, ZC3H7A, ITPA, ABHD8, DAZAP1, MAOA, RPLP2, RAMP2, EEF2, NDUFS5, HIF1A, CTNNA1, MYL6, TM7SF3, SLC4A5, IST1, GSTM1, PRKCSH, TCN1, AP2S1, PLP2, RAB1B, U2AF2, GTF2A2, UQCRQ, POP7, DHX29, NPM3, PSMB3, SF3A1, HNRNPC, DDT, PHB1, SAFB, TMED10, BAG5, ZWILCH, ALDOA, TMED1, PLVAP, CUL4A, FXYD1, UBE2V2, CYB5R3, PRDX6, NUBPL, STK24, TST, KHSRP, DHTKD1, RCN1, TOM1L1, TFDP1, PPM1M, EIF4E, NFYB, COMMD6, COQ4, FBXO32, RPL8, SNN, GNS, RPL17, DDX21, URAD, LTBP2, UBAP1, ERRFI1, CTU1, CCDC167, IAH1, ACADSB, PRXL2B, ZNF511, JAG2, HNRNPAB, MYO1D, OGFR, RPS6KA3, TGM2, PLIN2, PCDH1, RPS20, RPL18A, CLDND1, TECR, BST1, AHCY, CLASP1, MARVELD1, RPS14, DTNBP1, GSTA5, SEC24A, TXNDC11, ATP5F1B, SLK, RPS2, PKIA, CNOT7, CCL14, YIF1A, COMMD9, MTFP1, ACADL, COL4A1, ZBED1, CDPF1, WDR3, GINS2, CDH3, IMP3, CNIH4, ENDOG, MRPS18A, MRPL12, BLVRB, TNIP1, MKNK2, TBC1D23, MGAT4B, CSKMT, PTPN2, CNOT12, GPR143, AGAP3, ZSWIM7, GTF2H5, CCNL2, HMGN1, DYNLT3, CCT8, UBE2L3, HNRNPH3, ALKBH7, GALNT1, PTK6, LDB1, STK26, USP19, SERPINB12, SERPINB8, DHX58, SLC25A21, MRPL27, DRC12, FUT4, RPS28, RPS27, IRF7, PRPF38B, HYKK, MAP2K2, EHD2, PRKAR2A, GLRX2, SPTSSB, PPP2R1A, IARS2, CCNL1, SELENOT, CYB5B, CREBL2, C3orf62, HOXC5, HS3ST6, ATP5PF, WRNIP1, SNRPD1, RPS29, GSR, SEC14L1, GATAD2A, SUPV3L1, AUP1, NME6, EML4, GFM1, PLBD1, ARHGDIA, ZNF385A, PRDX5, PPP4R2, ISOC2, ACADVL, CRNN, PTMS, WSB1, PLEKHF2, FNBP1L, ARMC7, MGP, TAX1BP1, CYP1B1, FDXR, PMVK, ZNF593, ESRRA, UBE2M, LGR6, CAPRIN1, IL20RB, RPL3, RPL7A, EIF4ENIF1, ANXA7, EIF2S1, DGCR2, BRD7, AKIRIN2, ARGLU1, TIAL1, LMBRD1, IQGAP1, BCO2, VPS4B, YBX1, PSMD8, CIAO2A, ETFB, VARS1, GJB2, GTPBP4, MRPL36, IL4I1, ARPC2, NLRX1, RWDD1, TMEM135, DDX5, ELOB, TUBGCP2, PPP4C, NQO2, HSP90B1, PSMC3, ATRAID, CNTROB, COX7A2, WNT5A, RAB7A, CD164, ELMOD1, ARG1, TIMP1, C1QA, NUMB, ATP6V1H, MFSD6, HPS1, C1QC, VHL, UBIAD1, SH3BGRL2, RPL34, GEMIN7, APOE, DBNL, ZNF598, ABLIM1, NFYC, PTGES3, DHPS, BGN, RPL36, EFNA1, EMC2, MVK, RTF2, HTATIP2, TRIT1, ATP5F1D, FXYD6, PSIP1, RPS23, CDO1, MED11, STK38L, EPHB3, RABL6, SPARC, SAE1, IER5L, STIP1, PGAP6, RPS13, ERCC1, HRAS, MTDH, THOC6, MAF1, TMEM200B, WBP1, ZNF444, SLC67A1, CDC42, RNPC3, HNRNPF, CXXC1, GLMP, C6orf132, WASF2, TMEM258, MINK1, MUL1, MPHOSPH8, EEIG1, TMA7, SLC5A1, BCS1L, MALL, MSRA, MAPK8IP1, NOTCH1, SERINC1, TRAPPC5, SOCS1, PFKL, THAP11, CALML5, RPL15, TMEM45B, SLC9A3, HBQ1, MIEN1, DENND10, HSBP1, ARHGEF12, NUDCD2, TRAPPC6B, NDUFB10, SBNO1, UQCRC1, TMEM101, PYGL, RPL18, SSBP4, SON, ATP6V1D, MT-ATP8, COX16, LAMTOR2, RPL6, COX14, SNRPB, RPL27, PSMB4, CCDC125, VIM, ITPRID2, SCAND1, SRSF3, SSB, PSMG3, ESRP2, GCHFR, RSL1D1, TMEM176A, DCTN3, HBS1L, PHPT1, IGFBP3, MRPS12, CAVIN3, ITGB4, BCL2L1, SNU13, CLU, ASAH1, NEDD8, MT-ND4L, RFXANK, CAB39, TANGO2, BRD2, GNA13, FPGS, FLII, RALGAPB, JCHAIN, UBE2N, NOL7, ECI1, ACP3, OTUD6B, EIF3D, ADD1, CASKIN2, HOMER2, ETS1, SLC31A1, LMF2, THY1, S100A12, CLPP, TMEM223, AQP6, TMEM147, SRP14, CMPK1, EIF4EBP3, OSBPL1A, GPC1, PPIF, DDRGK1, CYTH2, IKBKG, ATP6AP2, ARIH2, ASRGL1, SURF2, IGFBP5, HSD17B12, CBR3, NDUFV1, CYB561A3, SSR4, ARMC6, RPL23, VPS35, PECR, DGCR6L, LIN7C, STRN3, FLOT2, PIK3R1, DPP8, CACTIN, USP8, IFI6, LGALS1, NCKAP1, PEX6, TMED2, NOL12, NME3, CDK11B, SPOUT1, AKT1S1, MPC1, ARPC5, PIGW, ECM1, LAMP1, MTA3, TPRG1L, GNAI3, EXOSC4, LUC7L, MPDU1, PRRC2C, TRMT112, C1orf116, PPP1R10, CTTN, CREG1, TXNRD1, SNX17, GPS1, TMC4, SIRT7, WDR37, CYC1, GLUL, MFN1, ALDH2, POFUT2, NDUFB11, ATL2, VPS28, SLC30A1, MAP4, HNRNPH1, LSM2, DAPL1, GCAT, GRB2, PNPLA8, ZC3H11A, VPS39, JARID2, COPG1, SLIRP, RCHY1, C1QTNF5, GPSM2, TRIM28, IFRD1, MATK, FAM43A, TM9SF3, PIGN, TAF10, EIF5A, NGLY1, CDK8, DNM2, STAU1, HDHD3, ATP5MK, ECH1, RPL35, NIFK, PRDM1, DIAPH1, RAPGEF3, TMEM106B, IL1RAP, PGM2, GYPC, KIF22, CD74, DDX39B, CYB561D2, POMC, GGA1, CHMP7, EIF6, PIM3, CLCC1, AK2, TPT1, CHMP4C, TMEM179B, KRT15, ARPC4, S100A2, RRAS, RMND5A, NEO1, KCNK7, CTU2, USP7, FBXO11, TXN2, SRSF5, CTBP1, USP38, CD3D, TOM1, RAB11A, NDUFB7, DSG3, METTL27, KRT5, MT-ND4, SWAP70, MED29, TMEM134, CYCS, SLMAP, UQCC2, EYA3, ATP6V1G1, RSRP1, DDX1, LONP1, ZBTB43, GDPD3, GADD45A, SERPINB10, PKP4, PDHA1, CDC37L1, HSD17B8, NDUFS3, MRPS10, RPLP1, CORO1B, MBLAC1, TSLIG1, XPNPEP1, IDH3B, PSMD7, RHBDD3, VPS25, MYO1B, MAGI1, CECR2, PLEKHN1, CNPY3, CXXC5, CCDC152, VCP, RPS7, CD82, GJA1, OTUD3, CA12, BAG3, PTPN3, NARF, OCLN, TMEM141, WDR74, SLC35A3, CMTM6, UBXN6, MAT2A, SNX8, RPL10, KCNN4, ACTR2, GSTK1, MIER1, COG1, SMS, HDHD5, AK3, MT-ND5, CTSZ, TM9SF2, HERC3, SVBP, API5, CES2, PRSS53, BPNT2, SCO1, COQ5, IFITM3, MGST1, IGFBP6, RIOK2, ZNF428, ADSS1, LSM7, COL6A2, SECISBP2, RHOA, NABP1, FAM219B, RAB5A, GCLM, CCER2, SRP54, FAM8A1, SENP2, PLEKHA1, HGS, CBY1, COPE, ACSL3, RACK1, B4GALT5, LRRC14, SELENOW, PKP3, PACSIN3, EIF4EBP2, TRAPPC4, TRUB2, ST6GALNAC2, INKA1, ARPC1A, PCBP2, DES, SUCLA2, POLR2F, APOD, PSMD9, LRRFIP1, PPIB, ATP5F1E, SPATA20, ANKRD9, TRIM29, LGALSL, TMEM160, SEC63, NDFIP1, GABARAP, DVL3, PITX1, CDC73, RPL24, LAPTM4B, EIF3C, MYL6B, DPAGT1, VPS51, MED6, ACSF2, RPL39, RCAN1, CCS, WEE1, EGR2, RAB1A, SAMD4B, EHF, CDC42EP4, PSMD3, MXD4, S100A4, GTF2F1, MRTFB, GPANK1, TMEM43, TMEM120A, TMCO1, ABHD11, TBL1XR1, LIG1, SNRPD2, SHMT1, ZNF32, CYP26A1, PPT2, UBE2Q2, IL17RA, IRF6, TPPP3, COX7C, YY1, DDB2, TIMM10, BLMH, RPL38, C1orf54, DCTN1, TMEM234, TARDBP, FGFR3, GPR35, ENY2, AKAP8L, NOP10, EEFSEC, RPS9, ZNF266, KBTBD2, SUDS3, PLET1, SMARCA5, RAB27B, INSIG1, HMBS, RPL19, DTX2, NFE2L2, BMP1, NPEPL1, PTGR3, DNAJA2, CD2BP2, ICMT, PPP1R14B, LYRM4, ADAMTS1, TRA2B, SAT1, HINT3, SS18, IL22RA1, DYNC1I2, FAU, DNAJC10, PSMC6, HNRNPA2B1, NCOR2, STK25, COX20, STK17B, WASL, TFIP11, POLD4, GNB1, ANAPC16, CIRBP, PIN4, POLR3K, JOSD2, TRAPPC9, PER1, MCRIP2, RFNG, PLBD2, SF1, FMO5, RSRC2, TRAPPC2L, GSK3B, TJP3, TMEM102, FKBP15, AP4M1, ATP13A2, CTSK, TEN1, CYB5D2, ECI2, SNRNP35, ATP5MC2, PHLDA1, ZMYM2, SRSF11, STX17, MRPS18C, FCHO2, ZDHHC1, ABCB1, VCL, EIPR1, HINT2, STRAP, SLCO2A1, STMP1, YES1, TOP1, SLC10A6, GLO1, COL1A2, UQCR10, CLSTN1, LSR, DTNB, MAP1LC3A, ASNSD1, AKR1C4, ATP6V0B, RPL13A, UBA52, UBA2, RPS27A, TXNL4A, BSG, KCNK5, KLF5, MT-CO1, PABPN1, AAMP, DUSP23, CD81, MRPL40, MAPK1, PLPP3, MRPS34, PRPF19, NUFIP2, RPL10A
Column: 41598_2018_37397_MOESM14_ESM.xlsx-EDGER_D0_VS_D7_W_B29-gene_short_name
Caption: Dataset S6-(2)

Paper: PMC6345883 (part 13 of 17)
